Paper: PMC10166055
Gene lists read by software from the paper's tables and supplementary files (Rummagene). Names were converted to human gene symbols, whatever the organism studied; row order is not kept.

Column: 12974_2023_2786_MOESM4_ESM.xlsx-Sheet1-Target_gene
Caption: Green Premix Ex Taq (Takara, Japan). The primers used are listed in Additional file **4**  Additional file 4: Table S1. Target gene
Genes (10): CCL2, CSF1, IL6, MMP2, TLR2, TLR3, TLR4, TLR5, TLR7, TLR8
